Paper: PMC2566321
Gene lists read by software from the paper's tables and supplementary files (Rummagene). Names were converted to human gene symbols, whatever the organism studied; row order is not kept.

Column: 1471-2164-9-409.nxml--Locus
Caption: of the loci that covered the predicted span of the sheep class III (Figure **1**)  PCR primers from sheep sequences identifying locus specific SNPsAPOMBAT2BAT5C2G6BLTAMSH5NG22TNXBTNF
Genes (9): MSH5, C2, PRRC2A, TNF, LTA, SLC44A4, APOM, TNXB, ABHD16A
